Source: Rummagene, which extracts columns of genes from supplementary tables. Genes are given as human symbols even where the study used another organism, and not in the table's order.

Genes (11): CASP8, CDKN2A, COX11, ESR1, FGFR2, LSP1, RAD51B, SLC4A7, TOX3, ZMIZ1, ZNF365
Column: main.nxml--Gene_Locus
Caption: the UK population by Evans et al., were genotyped using the allelic discrimination method (**Table 2**)  Panel of chosen 18 single nucleotide polymorphisms (SNP); OR=Odds ratio for the high-risk allele versus the low-risk allele. Adapted after Evans et al11q13ZMIZ110qMAP3KLSP1CDKN2ACOX118q24FGFR2ESR1TOX3SLC4A7RAD51L15p12ZNF365NOTCH2qCASP8

Paper: PMC10587756
